Gene lists read by software from the paper's tables and supplementary files (Rummagene). Names were converted to human gene symbols, whatever the organism studied; row order is not kept.

Genes (12): LALBA LTF SPP1 FTL CSN3 B2M CSN2 TPT1 LYZ CD24 FABP3 FTH1
Column: 1471-2164-14-872.nxml--Symbol
Caption: was dominated by the expression of just a few genes (Tables 1, 2 and **3**)  Top 20 transcripts in macaque milk cellsCSN2LALBALGB2CSN3LYZFABP3CD24ncRNALTFFTLB2MGLYCAM1SPP1FTH1TPT1

Paper: PMC3871720
